Paper: PMC10104878 (part 68 of 99)
Source: Rummagene, which extracts columns of genes from supplementary tables. Genes are given as human symbols even where the study used another organism, and not in the table's order.

Column: 41419_2023_5788_MOESM3_ESM.txt--Unnamed_425
Caption: on five independent GBM expression datasets for all the human TFs [33] (Supplementary Table **S2**)  Supplementary Table S2
Genes (258): GSDMB TGFBR3 OPCML ZNF609 PXN SIGIRR IGSF22 GRM4 SCARB1 CLDN14 NDC1 ST3GAL4 ANKRD26 FDPS SPATA12 LENG9 ZNF704 LYG2 HMCES CASR TLR6 CFAP47 RFT1 MPPED2 ADAM18 BMI1 TRPC3 RCCD1 AKT1 PLA2G15 HNF4A ITPK1 AMHR2 RASSF7 ISM2 RTL8C KRT36 LLGL1 NIN SMCHD1 HDAC1 RAB30 TNFRSF13C ZNF224 EXTL1 RAB26 ILK GDF9 SS18 HRG TMEM126B TTC16 MYO1A PAPPA EPN1 NECTIN1 CREB1 VPS11 SHD MYCT1 NEK9 AGGF1 IKBKE QKI PODNL1 SASS6 SPOCD1 RS1 L3MBTL1 TRIM3 DNAH3 ACVR2A ASF1A MBD5 BAG5 ZNRF1 GART LMAN1L RAX GLYATL1 SLC28A1 OR51B5 CLCN1 PYCARD SOCS2 KHDRBS2 IL17A CYP1A2 SHANK1 OLIG2 H2AC15 NR6A1 IGL FERD3L CCL18 CMTM5 NLRP14 RNF39 SLC5A7 LAPTM5 PDE12 CKM GPN3 HYAL2 DSG3 NAGLU GPR18 FBLN1 GUCA1B BMP7 FANCD2OS CDSN MAGEC3 COL4A2 ZNF821 NAT8 FRMPD3 BYSL ZNF250 KCNC3 TSPAN6 MRM1 NPTN MAP1A MTMR8 CNPY3 ASL SYN1 ZNF607 WNT2B PIWIL2 PI4KA NUP50 MCM9 IZUMO4 SYT15 NRL LCP2 RNF181 SETBP1 PAQR6 NGRN SF3A2 PDHA2 CITED2 MAPKBP1 PATZ1 ZC3H18 RAE1 CTSA CRTAM RMI1 PLOD1 SPINK13 KATNB1 ANKRD49 KLF4 MASP2 IFI35 HTR4 CAMK2B USP5 FCER2 ASPG FBXO9 NEDD9 TMSB10 ZNF407 PRR14L NPAS3 PKP3 PUM1 IL12RB2 HCN1 SYT2 THBS3 LIMD1 SLC16A1 MYCN ADNP2 MAPK11 DNAAF5 NFATC3 SPATA31H1 NEU3 MYL7 PPP4R3B BBC3 PLA2G2D GCKR YPEL1 HOXA3 PCDHB9 PLEC SIX6 KLHL35 SCN1B DIAPH1 PTPRS ZNF439 KRT31 ZNF335 TRPC5 TRMT13 STK16 CDH16 ARID3B ANO9 DOCK9 GABRB2 RBMS1 TPP2 PAX8 JPH4 WT1 GUCY2D GPR27 PLEKHA1 DIPK2B FAM50A MACIR RIOK2 CDC25C NKAIN1 CNOT6 ASNSD1 ARMCX1 MAGEC2 WNT10B FKBP3 OR10J1 MEX3D GIP CD2BP2 TCIM RCHY1 SLC16A5 RNASEH2B ITGB4 XDH OR2L13 PPP3CA TINCR ARHGAP32 CPOX LRRTM4 IL1B EVI5L SERPINA4 SWAP70 RARA PICALM FAM234A CRY2 DRP2 RNASET2 TDRP TMEM63C

Column: 41419_2023_5788_MOESM3_ESM.txt--Unnamed_426
Caption: on five independent GBM expression datasets for all the human TFs [33] (Supplementary Table **S2**)  Supplementary Table S2
Genes (256): SAFB TFDP2 IL2RA INO80B TMEM214 LPAR6 THRA CER1 IKZF3 PSG6 TEFM GRIK4 TMEM140 RANBP6 B4GALNT3 CSRP3 UBP1 SYT7 DRD2 ZKSCAN5 C14orf180 ZBTB44 CXCR4 S100A9 RNF150 PLEKHA6 NHERF4 LKAAEAR1 TMEM222 SARDH PDZRN4 CCS RTN4RL2 HRG ZNF830 BORCS6 FAM184A NEUROD4 TMED5 CACNG5 MLANA EHBP1L1 GP2 TTBK1 SMARCA4 DUOXA2 NEU1 CTAGE4 SERPINA6 PPP2R5E PRLR IWS1 KLHL26 AGA DPF2 LLGL2 TAF6L NAB1 CYP11B1 NUMB TAOK3 INPP5D RMP64 SCAF1 ORC6 RFC1 GPR4 RLIG1 RBM14 NXNL1 CYLC2 G6PC3 RPL35A ARHGDIB TPGS1 FAT2 COL11A2 PGP POLE CPQ POLA2 HMG20A EDA TNS1 YIPF4 ENTREP3 CCDC62 SQLE MC1R SCAMP5 PLCH1 EXOC7 RNF121 PCDHGA3 USP19 NCR1 MXRA8 ACAP1 TMPRSS11D OGFR RGS6 ITGB5 HBZ CD5L GZMM CLNS1A STMN4 PNMA3 TRADD WAC PRODH2 MED6 C6orf58 SPATS1 TAF1 ITLN1 ZNF706 AGFG1 PRKCG LILRA2 PKM SCN9A SHOX2 FAHD1 RTKN2 PDX1 COL4A2 BMP8A KCNJ1 NPC1L1 MRPS31 BIN2 TAC4 PLP2 FAM110A MAST1 ARHGAP44 CYP2A6 NSUN5 H3C12 GRM7 EMSY ADGRL1 SYP TMEM258 RFX7 HEXB NLN VWA7 ZFTRAF1 SLC6A2 CCDC91 MYO18B CSF1 ANKUB1 ZNF414 PTCH1 MYT1 RAI2 TM4SF4 IL19 RNGTT UNC13A PKDREJ TRIM2 KRTAP5-9 SLC14A2 EPHA6 LRP2 AKAP8L GKN2 STAP2 CDC14B PARD6B ROS1 TCF3 RBP4 GREB1L ZNF528 CDK3 FAM174B ELL PPP3CB AKAP14 GUCY2C ADAM23 NMI GABRE ADM2 PXYLP1 IDUA SPMIP8 CD300LB FBXO11 ALB CD58 RARG SPATA16 RHBDL1 KRT73 FBXL20 TBC1D2 STAU2 CYP4A11 COQ8B CYBRD1 NAPB HSD17B2 SLC10A1 P2RX6 OBSL1 ANO9 RAPGEF3 ARHGAP32 PRPS2 PRPSAP1 PSMA3 CAMK1G DKK4 MEGF6 XDH PLCB1 MUS81 SLC16A8 APBA3 PDXP MED24 NKX3-1 FCHSD1 TMPRSS3 CACNA1G KIR3DL3 ELP1 STAR RPF1 FGFR4 PCNA SHH FOXA2 RAX SCN10A ENTREP1 ZMYND12 HERPUD2 EDC3 CA6 KRT4 DNM3 ATN1 PSMB2 CHRNA2 OR2F1 CCT6A TBC1D12 MYH14 HDAC8

Column: 41419_2023_5788_MOESM3_ESM.txt--Unnamed_427
Caption: on five independent GBM expression datasets for all the human TFs [33] (Supplementary Table **S2**)  Supplementary Table S2
Genes (258): ZNF264 BRDT CCDC92 RECQL TRPV6 GPX5 UCKL1 NCKAP1 PRSS22 CASP10 CXCR2 SLC22A11 TNFRSF10B TLK2 HSF4 MYL7 KRT76 EBP RBM34 SGIP1 PLEKHG3 KRT33B GJB5 OGFR RELL2 DCAF13 CYP2A6 LMO7 WNT10B LIM2 MED9 TJAP1 ERGIC2 DEPTOR NINJ2 HDAC6 TSPAN8 NUMBL BRAP ZNF837 CD1A SMAP1 MAP2K7 NRP2 KCTD5 PSMA7 EFNA5 TPPP3 SETD2 C4orf17 TSGA13 C4BPB FTCD DSCC1 SERPINB10 TOMM40 TMC5 LCE1E CCDC69 RPS6KA4 CRYGA LDLR SEMG1 AKT1S1 NDRG3 CYP2A7 RGS4 RHOH NXT2 EIF3L OVOL2 CYP17A1 XPNPEP2 IL11 ZBED8L EMX1 POLR3B PRB3 TLN2 VAMP8 NIBAN3 ZBTB7B IFRD2 RFC3 CNTNAP2 ALDH1L2 CFH ASPRV1 SLC25A40 IL12A PIGG THBS1 STT3A POPDC1 STAU2 ELF3 SENP6 EFNB2 PRKACG HEBP2 PFKM ENPP7 SPON1 TRA2B IFNGR2 SRSF1 SPP2 SLC18A1 TMEM95 PCSK2 GLI2 PACS2 AMDHD2 IL16 KIDINS220 LIMD2 PDZK1IP1 MTFR1 SLC1A5 RAB3IL1 SLC51A HBZ NARS2 SPPL2B TADA2B NAGPA PAX5 TADA3 PGLYRP1 TEX38 SRP72 MUC13 IP6K1 NPBWR2 KLK7 CCL7 DAB2 ECE2 PDE1A C10orf53 PDLIM4 ANO3 AMBRA1 RHOT1 HAND1 SOX1 ARHGEF11 MROH2A ARHGEF15 ZNF609 KRT83 AFF3 DOP1A FHDC1 FANCD2OS IL1RN CCNP PCDHB1 ATP5MK RAD54B ADAMTS10 SLC22A12 SKIC8 PRKCG MTNAP1 MRPL19 CLDND2 SSX3 KLHL31 CENPT TNKS2 ITPRID1 TNPO2 MTURN THUMPD1 FBXL18 ARHGEF18 SOX12 GOLGB1 NCR2 OR2F2 UFL1 TRPV5 NTRK2 TBCC NOX1 IFT74 AVPR1A ATP6V1B2 KLHL12 TIGD7 GTF2H3 KCNJ15 PLAAT4 STK17A JPH3 ADAR HYAL4 POT1 POLDIP3 H6PD ABCC9 NUTM1 DLGAP3 ORAI3 ZSCAN10 RNASEH2B CDK12 NEURL1 GABRQ LY6G6C TMEFF1 CTSA GPBAR1 PRRT1 ZMYND8 KSR1 API5 OLIG2 TFF1 OR2J2 TCF3 CCNB1IP1 TM2D1 MTF2 OSGIN1 USP34 POMGNT2 FCHSD2 RET NAT8 HCRTR1 DAO COL6A1 ITGB4 PATE1 GARIN3 ANKS4B CUX1 MED16 PDLIM7 DEPDC7 MAGEA10 DLG1 TSPAN13 C1orf105 ADAMTS9 SULT2B1 PRTG HPX AGK RMND5B SAE1 SSR4 UPK3A GOPC MAPK8IP3 POLRMT

Column: 41419_2023_5788_MOESM3_ESM.txt--Unnamed_428
Caption: on five independent GBM expression datasets for all the human TFs [33] (Supplementary Table **S2**)  Supplementary Table S2
Genes (267): PTCRA IL12RB2 HECA GABRR1 H3C1 OPN4 SHARPIN LAD1 POU3F1 AIMP1 NXNL1 CDHR5 SCGB1A1 MAP1LC3A EXPH5 TNS1 PLAGL2 PDIA2 CCNB2 CD6 CACNA1C RCN3 CD14 CCDC88A ITGA2 DIPK1C TBC1D5 KATNBL1 RIOK2 GUCA1B PSMD4 C10orf62 CNOT10 FIBCD1 KLK1 GOLPH3 SCN10A GRK4 PIK3CD SPMAP2 SLC9A6 SLC22A13 COX6B2 TMEFF1 KIR2DS4 ZNF300 IDE GRM4 CDC25C SLC16A1 AJAP1 GK2 TRPV4 TENT2 LRRC40 CEP44 PHTF2 KRT3 FOXP4 EFHD1 GLP1R CETN3 ZCWPW1 HDC MPHOSPH9 ATXN7L1 BBC3 DEFA6 MRPL57 CNGB3 PFKFB4 C11orf42 PEX16 DOCK9 SMARCAD1 NAT8 RANBP3 P2RX2 TM9SF4 TCP1 C11orf16 CENPF PHF19 IL10RA SOX12 PPM1E CCER1 GNAS TPSG1 TRPV6 PRKCSH SERPINB13 BHLHE22 NABP1 ZNF19 AMOTL2 RUSC2 ADGRF1 PLEKHG3 NUDT18 RDH16 ZNF174 FASTKD3 TBL2 HSD17B2 LTB4R RSPO3 SLC25A27 DBH G6PC1 RELA IL17A ARRDC2 DOLPP1 KCNJ5 PADI1 ADAMTSL5 GDPD5 KRT86 EXOC7 ACKR3 FBXL18 GRAMD1B RPRM RASL10B ADK HACD2 FMOD P2RX6 PAX9 GP2 NCR3 SMURF1 FBXO28 NDRG2 MRTFA ARHGDIB CFHR2 FGFBP1 JADE3 SETMAR ALPI EML3 FSTL4 SLC22A8 FCGR3B CFAP74 MEPE TNFRSF25 USP9X PLCH2 SPTB HS2ST1 SLC35C1 PHLPP2 OLIG2 OR2J3 MPZL1 AP5M1 ASF1A HIP1R DOC2A RTN2 SPMIP3 GPLD1 IL12B GHRHR MMP26 ELL3 R3HDM4 DPPA2 IL2 CCDC120 EMILIN3 DCAKD KRT37 DESI2 CBLB FMNL1 MAPK8IP1 SIRPA PMVK PTOV1 PRM3 VAMP3 CEP72 IL5RA SLC28A3 CEP41 CCL20 ZBED4 ARHGAP31 TSPY1 HOXD13 MAPKAPK3 LY6G5C IFNG RGS7 RBM14 RRAS SIGLEC16 SLC6A3 PCGF2 ATG7 FGFR2 CFAP65 MRPS5 FGF23 DVL3 APOBEC1 PUS7L SARDH NMRAL1 TNF ARMH3 P2RY2 AMN AP1B1 POMK PRM1 SRSF3 MIF4GD OGFR SRPK1 OR2J2 HGF PRKD3 PSMD5 PKNOX1 REEP4 TSC1 FLII PMFBP1 DTNB WDR72 GALNT17 BCL2A1 YIF1B GKN2 ZFP64 NUAK1 CPN2 CYP3A43 TPM4 B4GALT1 CAND1 VHL RHOXF1 HDGFL1 SRCAP PROK1 TNFRSF13C GZMM TJP1 POT1 FAM8A1 EDRF1 MED24 NR1I2 C12orf43 GRID1 WFIKKN1 SURF2 MAP7D3 ABHD18 SNRK KCNH1

Column: 41419_2023_5788_MOESM3_ESM.txt--Unnamed_429
Caption: on five independent GBM expression datasets for all the human TFs [33] (Supplementary Table **S2**)  Supplementary Table S2
Genes (267): SYNPO2L TRA2B TAS1R2 MFGE8 PKMYT1 PCGF1 VANGL2 HAPLN2 APBB2 CSF3 HACD4 NRDE2 ZC3H12B SRMS NOVA2 CORIN MAP7 ALLC PEX5L MC1R H3C8 LYRM7 RARRES1 SCEL ASB2 LY9 QKI LTK EMSY GCNT3 CA3 L3MBTL1 BICDL1 SOCS7 AP5M1 INPP5B COL14A1 ADO LIMK2 RHAG NCOR2 TEKT2 ECEL1 JPH3 TGM7 CA7 OCEL1 CAGE1 RER1 CENPO YPEL4 INCENP CCDC82 MAPK8IP3 AP1AR GOLGA4 ITGB5 TERF1 GBX1 NOL4 CYP2A13 TMPRSS2 ICAM5 DCLRE1C MANF SAT1 PSMC2 BARHL1 HDAC6 FAM171A2 RCHY1 CERS6 MAGEA8 FITM1 CUEDC1 SLC6A1 INTS1 KLK2 CASKIN1 RAX LPAR3 SHOX2 BMX GP1BB PHOSPHO1 CFAP410 TPSAB1 ZNF337 MAPDA PDS5B TBC1D14 SC5D C11orf16 IL12RB2 TNK1 TGM6 GLB1 CHRNB1 MAST2 S100A9 DOCK1 ARHGAP29 LYPD4 EPB42 SLC22A2 DTD1 SLC25A53 NHSL2 TNKS SERPINB3 ATPAF2 NIBAN2 RPL3L TMEM97 S100A8 LAD1 TRIM29 OGFR THUMPD3 ICAM3 GPR137 CD58 RNH1 RAB3B C1QL1 IL13RA1 REM1 LRBA SLC22A12 C2CD2L NRL CCS CABP4 MTMR14 BIRC5 PTGER3 CYP1A1 MRPS25 ADGRE2 SPTAN1 COX6B2 PRR5 KCNMB2 LARGE1 PPARG COL6A1 TNFSF12 GPHA2 PRAP1 IL24 DNASE2 SLC26A3 ZNF221 SLC49A3 SULT2A1 HTR3A PITPNM3 RAD51AP1 SLC35D1 BTAF1 IDE TTN PDGFRA CASP8 PLXNA3 RALGPS1 RGR NCR2 LY6G6C CILK1 AGRN PON1 BMP6 CRIPT C2CD4C GTF3C3 RALGAPA1 NPFFR1 SERPINB7 MRPL47 KRTCAP3 DDX59 MYRF OR3A3 GP1BA DSCAML1 CLTA CYP2A6 ZKSCAN1 IFITM2 IL3 RNF39 CYLC1 CYP2D6 ZNF93 SPATA31H1 ELOB PBOV1 IL17C DUSP6 LNPK ASIC3 GABRR2 TMEM121 DIMT1 NEU3 HAUS8 SNX24 HMG20A MAJIN ESRRB RPA1 PRR3 CC2D1A STMN2 RAB4B MRPS22 CRYBA4 ZNF407 COL4A2 TMEM121B SP140L INO80B PAX1 BUB1 KAT8 CCDC9 PIK3C2B TOM1L2 ARK2N POLR1C LDAH LAG3 IL5RA LRIG2 PTPN23 B3GNT4 ITGA9 CARD14 LUZP2 LRRC61 CAPN10 MYADML2 SP4 TULP1 KDM6B DAO NAALADL2 NDRG4 TAX1BP3 PPP1R12B PYGO2 PGR SLC25A42 PRMT5 GLCCI1 RAD1 CFL1 TRABD MYPN LYRM4 SSX3 OR2J3 OXT MAP3K10 MUS81 HCRT

Column: 41419_2023_5788_MOESM3_ESM.txt--Unnamed_430
Caption: on five independent GBM expression datasets for all the human TFs [33] (Supplementary Table **S2**)  Supplementary Table S2
Genes (254): MOGAT1 AGRN DNAJA4 PIGR GMEB2 GPR18 TRAPPC10 LETM1 PLCB4 CDHR5 TNFSF10 B9D2 SPG11 MCM3AP SNRK RAB27B NCR3 PILRA S100A11 NTF3 VSIG1 BRD9 ASB1 PIP4P1 HTR7 ZAN NECTIN1 RHO RBM26 CCDC38 SCG5 NFKBIZ HCN2 SLC28A1 ENAM ARMH3 GATA1 PSIP1 IFITM3 ITGAD RDH10 OR2S2 ATF7IP TMEM102 PTK2B PRRC2A PDE10A CSRP1 PGAP4 NECAB2 RNGTT CDK10 STX4 SH3YL1 C8B GRK6 HCN4 TTF2 LAMA3 RCAN1 SLC27A2 CAPNS2 LTBR TNNC2 HNF4A EPHA8 CFB SPPL2A ZNF644 HSH2D C8G CTRC IL15RA KCNJ5 SLC35C1 TSSK3 OPRL1 PTGES KHDRBS2 PAEP TRIM58 IHO1 AARSD1 CTBS SENP7 ELFN2 PGC IFT70A GORASP1 TMEM184A HTR6 SF3B2 CDC42BPB PAX8 YEATS4 AGAP2 CHRNB3 CAMSAP2 RSF1 MAST2 SKP2 GARRE1 PSMB2 LOXL2 ZEB2 SPINT3 CNOT12 KIR2DS4 SLC17A7 IL25 PON3 APOBR ZNF101 HMGN4 MAGEC2 SSX3 EIF2AK3 C10orf53 CUL7 TACR1 HNF1A PTPN7 PUS3 ADD1 GMCL1 FRS2 ART1 CASR THNSL1 ZNF547 GGT5 GIPC1 NR6A1 NPPB GLRB MGAT3 EML3 DNAH9 FLII MTMR6 LGTN LAG3 TRPV3 HCAR1 TNNT1 KCNB2 SPTBN4 SDR39U1 GAK C11orf68 TBC1D22B ZNF236 SPX STK10 GPT PAX3 TBL1X OLIG2 TEK ADCY10 H4C7 DDC SPCS3 AMPD1 RAB6B NOL4 ALX1 AKAP8L NCR2 SNAP91 LY6G6D STARD3 KLK12 AMBRA1 IQCF3 EHD4 ARHGAP18 TBC1D21 ZEB1 ANGPTL2 ANXA10 KASH5 IL13 NEU2 NOL11 KLK8 FOXP4 VDR ZC3H14 ATAD1 ARHGAP35 TMEM140 NUP133 C10orf88 KHSRP SCOC PRKACA GTF3C2 TMEM109 L3MBTL1 EVPL CDK5R1 BTRC CCNT2 SHBG CPNE7 PRDM11 MYOM3 PARD3 SOS2 H1-6 TWSG1 EIF2AK1 LGI2 SMG7 PHF8 FRMPD1 RAPGEF2 AACS BDH1 NUCKS1 NT5C1B CCT2 TRAM2 KLRD1 DBH CD2AP OR7A10 TXNDC16 DEPDC5 MVB12B NUP160 CYP2A6 CXCL17 GPBP1 TSLIG3A RPS6 H2AC18 NKX3-1 LKAAEAR1 KCTD16 INS SPACA4 NKX2-3 GGTLC2 SLC22A11 RTBDN CNOT6 TCL1A EMP1 UBTD1 GRIN1 PPP1R7 EML1

Column: 41419_2023_5788_MOESM3_ESM.txt--Unnamed_431
Caption: on five independent GBM expression datasets for all the human TFs [33] (Supplementary Table **S2**)  Supplementary Table S2
Genes (259): RAB3IL1 SV2A NHLH1 ZBTB44 METTL16 KRT9 S100A4 IL19 RBFA CFB EIF1AY SOSTDC1 DBF4 SRC TPD52 KLK15 IMPA2 PTP4A2 PKLR FUS C6orf58 RAB3GAP2 TRPM4 THBS3 DCHS2 GCKR NEUROG3 IL17F ZP2 CDK5RAP3 SLC6A11 USHBP1 PIGQ IFNB1 MTMR1 CCDC150 BDKRB1 ATAT1 CCL18 SNAP25 LRP11 ALDH3B1 NUTM1 HFE LIMK1 SERBP1 SYT5 SMG7 NPHS2 SLC11A1 AP3M1 ZBTB6 CRELD2 CCDC70 HEATR1 CRYBB2 N4BP1 TNFRSF14 C8A OCA2 ERAP1 DNAJB8 CCL25 CYP2D6 GATAD2B INTS5 PDHA2 USP49 SPN GABRQ ANO9 SLC27A4 MVP CFAP107 PPP1R14D TGFA ADTRP SYNJ2 CACNA1C ALKBH1 TEX261 NLRP2 MICAL3 MCM3AP LYPD5 OR3A1 CABP4 LBP DNASE1L2 MGAT5 NPR3 NAA11 MLLT1 SOCS2 UNC50 MAS1L CREBBP THAP1 H4C13 ADORA1 ARHGAP32 GGA2 CDC34 TOPORS RAC3 SLC28A3 TMEM143 LGR5 JAK3 NRAP MFF TNFRSF9 KIF25 CHD6 IL1RAPL2 LRRC7 AKAP5 WFDC8 ZZEF1 CPAMD8 LUM KLK7 HIRIP3 COL27A1 SEC61A2 ARHGAP31 ATP6V1H SFRP5 SLC6A6 TUT1 PSMC4 FOXN4 YIPF2 UCMA FMR1 VPS4A ZKSCAN1 UBQLN3 ZFP36L1 DNAJC9 EPB42 KIF5C TLR9 KDM4B SLITRK1 CDC123 RIPK1 TRIO EHD2 SLC2A11 CD1A CD4 KLF12 DOCK9 RPL12 PRTFDC1 DEPDC5 LCE2B NBEAL2 IL9 GULP1 NYX SIGLEC5 ODAD4 GRPR BCL2L1 FYB2 EDEM2 SMAD3 RNF38 DRD2 STK32C PTPRF ABCG8 HNF4A KPLCE AIRIM IGF2R RTCA NDST2 ONECUT2 MORN1 TBC1D2 SP1 PIK3R4 PTCD2 TCF12 LHX3 ADARB1 ARHGEF16 ASPG LMAN2L XPR1 ATP1B3 ACBD3 LRRC1 CASP10 HTR6 PGLYRP4 CDHR2 CACNG1 SIRPB2 ESRRB KCNA7 SGCD TSSK2 H1-7 GFI1 TMEM207 KIR2DL4 TNP2 DAO C16orf82 NALF1 TLE4 ECE1 SOHLH2 PRKCSH GLS KAZALD1 PRR15L DCAF8 CELF5 HMX1 NCR1 NR2C1 PRR14L TMPRSS15 MBD5 AGXT RSRC2 F7 CD93 OTUD7B MED14 DMBX1 PATE1 IL12RB1 PRDM5 ACOT8 KNTC1 TCL1A SBF1 CDK10 LTBP4 ASNSD1 LMF2 RIOK2 PRRT1 PLXNB1 CRYGN SLC4A7 SUFU BCAS4 MYH14 DDX60 NXPH3 AHCYL2 GSTCD

Column: 41419_2023_5788_MOESM3_ESM.txt--Unnamed_432
Caption: on five independent GBM expression datasets for all the human TFs [33] (Supplementary Table **S2**)  Supplementary Table S2
Genes (258): SPAG8 FBXL20 TP53I3 SLC5A9 KIRREL1 DCST1 MROH2B CENPQ DLGAP5 CREBBP RBBP9 ZNF133 AGTRAP P2RX1 LYRM4 DCAF16 P2RX6 FCRL2 RAD1 TMEM43 LYPD5 NPHS2 CDC7 TMCC2 H1-10 RHO TAF11 ADGRG3 GHRHR EMC1 TEX13A GPR27 UCN OR7A17 ALAS2 ZNF763 CALML3 FGF7 MDGA1 EVPL PA2G4 DDX28 WHR1 HSD11B1L MST1R DRD3 TGFBI SCLY KRT14 SPATA16 APOH IL16 BRMS1L SSX3 PEA15 AGBL4 CREB1 MAGEC2 SYDE1 TRPV3 IER5 ZNF710 CROCC RPL4 AMZ1 EPM2A AKAP7 PRLH IRF4 SNCA TNP2 KRT73 ESRRB SP1 SLC2A4 OSBPL10 OPRL1 SLC2A4RG NSG2 PSME3IP1 GNAI1 CUL7 SLC6A7 GRPEL1 TIGD6 GPR108 TP53TG5 NKD1 TMEM8B SOX3 TPO TSSK3 KBTBD6 POGLUT1 LEP CLEC5A FNDC11 TOP3A IL1RAP HOMER3 WDR6 PAGE4 RHBG SLC9A7 ADORA1 RPS14 ZNF362 TNS3 NAGK LYRM1 PLSCR1 CNMD MLPH GCM1 LILRA5 HES6 USH1G FAT2 C11orf42 TNIK SMTNL2 SMG5 CTXN3 NPRL3 KLHL36 STX16 AGRN PRKACG IL12RB2 SIT1 KCNJ1 NFIC COL2A1 NLRP3 GRM1 ACVR2A ZNF366 ITPR1 RAB35 ZPR1 IL37 IKZF4 NEK1 ESS2 SRPK2 RIT1 TMEM151B PKP1 KLF10 OR51E2 GPX1 KYNU MOSPD3 GPX2 S100A4 TLCD3B SIX2 TRPM2 PTGIR IDO1 PXYLP1 KRT85 SCML1 FBXO22 HCN2 HRH1 TRAM1 BBS4 TRPC1 KLHL20 VPS72 CABP7 TNR KLHL22 RTP3 VGLL1 VPS13A PFN2 PBX4 SMPD1 ADAMTS1 CASKIN1 KCNQ2 CACNA1D POLG2 SUPT7L TM4SF4 CERS3 NPHP3 FCHO1 ARID1B OR8D1 GABRR1 DEFA4 NPBWR1 ARPP21 CEACAM7 UNC79 MRFAP1L1 DYNLT3 CARD10 FBXO24 ACSBG2 C10orf67 CDC42BPA AMMECR1L CCDC134 CTIF KLF17 TMEM95 MS4A1 PCLO SYNCRIP TGM7 SH3TC1 TBCD NTN3 CBARP KRT23 IAPP TAX1BP3 ACRV1 CBX2 RAPSN NHERF4 TMED2 SAP30 PTCRA NRP1 ATAD5 RIMS3 ARHGEF7 APOA5 TM2D3 ADAMTS2 LMF2 C3orf70 TBL1Y ITGAL AKAP11 SRP54 MTMR9 SPP1 LY9 ZFAND5 CHRNB3 INSL3 TNFRSF10C LYN PTH2 PRAME DDB2 GPR20 ANP32A NLGN2 GAK RXRB LCOR

Column: 41419_2023_5788_MOESM3_ESM.txt--Unnamed_433
Caption: on five independent GBM expression datasets for all the human TFs [33] (Supplementary Table **S2**)  Supplementary Table S2
Genes (264): GPR161 C18orf21 CBX2 ZC2HC1A DZIP1 SST EPM2AIP1 METTL27 TMEM163 ATP6V0C DPYSL4 INSL3 GLS TMED2 IL13RA1 IL36R BRAP TRIM48 C9orf50 PACS1 SH3PXD2B S100A1 MAPK8IP3 GTF3C3 SPTBN2 SLC43A3 F7 DENND4A TBX4 F13B CNPY4 PIKFYVE CBY2 PHF7 PRSS27 TINAG TSPYL1 LIPF MRPL42 OR10C1 SLC25A42 KCNJ1 BORCS6 LIM2 IL18R1 RO60 MRPL45 POF1B FKBP15 TPM2 OR2J2 MUC4 TAF2 CLDN19 TOP3B PANX3 OGFR ALDH1L2 CER1 GRM1 NUDT3 TM9SF4 DOK4 IPO5 LDLR EIF4E2 STON2 LRRTM1 IL17A MIXL1 KCNK4 GATD3 SLC7A4 DMWD IVL RUSC2 PRDM11 PKP2 TRPM5 UBE2D1 CCL24 KLK12 AGTRAP RAF1 TEX11 GLB1L FBXO8 RBM41 LYZ ITGAV ZFHX2 MAGEC3 NXPH3 KLK3 NAA25 HECA PTPRZ1 ZBTB35 CD44 QTRT1 CD40LG CNTROB KLHL36 GNAL ST8SIA2 RS1 LKAAEAR1 SIGLEC9 GCM2 TFF1 DPP10 CACNG1 PIGR RIN3 CPAP KRT3 PXN OSGIN2 KLHL32 PRPF40A SAPCD2 SARAF MED16 POU2AF2 MCOLN3 TMPRSS6 NYX CCT8L2 NUTM1 C4orf17 C15orf62 B4GALNT3 PAAF1 GLI2 TP73 LRFN2 OR10H2 SLC45A2 RIPOR1 CRX SAXO5 NGB TRABD RECK HEATR1 ROM1 PTPN12 NES ING2 TONSL TAF10 LIG4 NUP37 PRDM8 AMMECR1 GFRA3 SAP30BP SPRED2 VLDLR EIF4A1 PCDHA10 PSG9 NOS1 HOXB5 CSF3R GYPA RNASE1 GAS2L2 MKRN1 ZNF821 PRX PELP1 SPACA1 LRIT1 NLRP9 AMER3 BUB1 ZDHHC13 AIMP1 POLL DEFA6 GTF2H1 P2RX1 LY6G5C ADARB1 WDR48 ETNPPL TUBA4B NACA2 CHRNA5 WASF1 SUN3 MAD1L1 ARID4A P4HA3 PHTF2 RPS20 SH3GLB1 P2RX5 ANXA5 SLC17A3 LPO ATP5MC2 LGALS4 LRRC40 KIF22 TCL1A ASCC3 CFAP92 PDZD4 KIF12 HCK PDIK1L FTCD NR2C1 PVR FDX1 CACNB1 ZNF326 USP35 SUGP2 CCDC77 WDR89 PSMD5 CALD1 DNAH9 UBE4B APC2 GML SRPK2 HCN4 CENPO ICOSLG TCN2 BANF1 SHC1 LHB PRKACA RNASE3 EML2 RNASET2 CC2D2A GUCA2A TAF5 MED23 GAB4 CASR FIZ1 UBXN11 MYOG STX3 PIGV TGFB2 H3-4 PAGE1 SLC3A1 TBPL1 TNP2 CACNG8 SARDH GPR15LG DAO NCAPH2 CACNA1G

Column: 41419_2023_5788_MOESM3_ESM.txt--Unnamed_434
Caption: on five independent GBM expression datasets for all the human TFs [33] (Supplementary Table **S2**)  Supplementary Table S2
Genes (256): TRAF1 PABPC5 LIPE MFAP3L ZXDB HDAC6 SBF1 INSL4 BMP15 MBOAT1 SLC38A12 UNC13D PKP3 LUZP2 RNH1 EIF4A3 ZZZ3 PROC CUL7 AP1M1 CALML5 ADGRV1 CCDC85B TGM6 EIF3H ERVFRD-1 POU5F1B CNR2 DCTN4 MAN2B1 CRACR2A GRIN2B FSHB SLC2A10 PRX KXD1 UBE4A FOXO3 GLYR1 TNRC6C TNFRSF4 FGFBP1 KRT6B AK2 HCN3 NLK TMED8 AAAS TRIP4 SAP30L NKTR MAN2C1 ARMCX5 F9 P2RX6 NOD1 PTGER3 ZFR2 ZNF77 CHRNA1 H6PD AKR1E2 AIRE MEPCE SLC25A11 CCL8 SYN2 SRP68 GKAP1 SACK1A LCE2B NEU3 PGM3 PTGER1 ZNF556 SAG SIX4 PHOX2B EFNA3 GRIK5 MAN1B1 CEACAM6 MED14 UBE3A FBXO4 IGSF22 CRIPT GRM2 LOXL4 KCND3 DNALI1 SERPING1 FUT5 SYT13 RNF17 SLC25A15 CHRND MOSPD1 MICAL2 PAH OR51B2 DES KLK14 SEC62 ANKRD6 CXCR6 CD63 GRAP SLC5A7 KCNJ5 LAIR1 KRTAP8-1 BICD2 SACK1E SSB KLK4 TRIM21 FOXJ3 CAMKK1 UROS PSMD8 PNPLA2 TADA1 CCDC17 SMPDL3B TRPV4 CLNK ACVR2B PDCL GPSM2 AIMP1 OR10H2 HNF1A KCNV2 OSBPL11 GDF2 SLC9A3 NOX1 LHX5 MSN SRSF9 SLC1A4 GNAZ MYL3 EPHX3 SCN1B APOL3 ABI3BP ADCY1 ASB10 SLC37A4 PRR14L GCNT3 CFH CCDC70 ADRB3 PCDH10 TUBGCP4 ZNF267 KLK13 HLA-DMB PNMA3 ADGRD2 TRIM7 KRT82 BAG6 GPR21 INTS12 NEUROD4 ACTA2 DIP2B WIPF1 GLP1R INSL3 CDC37 CLIP1 RP1L1 EPO MAPK3 EIPR1 CNP OSGIN1 CAMK2G FTL DNPEP GNAT1 SLC5A8 PRG3 H1-7 CLEC4D ASB14 LAS1L BLTP1 HNRNPH1 PCDHGA11 HIRA KIZ NTRK2 PRTN3 REC8 TMEM259 IQCC ACOD1 GLUD1 HOXB9 TFAP2A COASY RBP2 DNAH8 ZNF683 GLT1D1 TINCR SLC22A23 SFTPB PLCL2 MBD3L1 ACTL6B ATP7B GGA3 DLX1 WFIKKN1 CCNG2 TP63 PRB3 IL1RN TCF3 ITGB5 CDKN2C PON1 EZH1 MCM8 RIOK1 SEC22B SOX11 ZNF804B CYP3A43 AMACR CYP2U1 NPR3 A4GALT VGLL1 P2RX2 TAF9 PPIC GIT1 CHD7 VNN1 GPRC6A NUF2 SRGAP3 ADPRHL1 ZNF764 FMR1 EED OPRPN B3GNT4

Column: 41419_2023_5788_MOESM3_ESM.txt--Unnamed_435
Caption: on five independent GBM expression datasets for all the human TFs [33] (Supplementary Table **S2**)  Supplementary Table S2
Genes (251): DONSON MUC13 PLEKHM2 GRM5 SYT1 IL12RB1 S1PR5 USP12 VPS11 CXCR4 CDC5L PAIP1 MAP4K3 CAPN3 CNTN2 CD7 SLIT1 CAMK1G CNBP SLC22A16 AFF1 GMFB LYN DAZL CASP10 PSG7 PRKRIP1 MADCAM1 RTP3 MCAM NKX2-8 SBF2 BSND SPACA1 TRAM2 TDG ZNF529 B4GALNT3 LY6D GRIP2 TNFRSF9 SCARA5 RTL8C NPRL3 AMBP MRGPRX4 AP3B2 TUB TBC1D21 SUOX KLK2 ZC3H15 MIA SERBP1 PRKACB AP2M1 PPP1R2 CORO1B TBATA TBC1D10C TLDC2 CARD9 SLC28A2 LY9 EFNA2 PLCE1 WDR24 PRPSAP2 AMACR NCOA5 PACSIN1 TRAPPC9 CXCR5 AIFM2 UBA6 CGA HPS1 PWWP2B RTBDN RASAL1 OGFOD3 LAMC2 CCL17 OVOL2 FSHR PDCD4 HOXC5 MGA TNKS2 CREB1 NECTIN1 MYOT SERPINB13 SMTNL2 COXFA4L3 NPAS1 TRAPPC13 NYX WDR1 THADA ARHGAP45 NAAA SLC6A1 NLRP14 NOX1 CST2 IRF4 PRL TMEM184A ITK CDK5R2 FGF18 SLC5A2 C2CD4B DNAJC16 TCTN2 LRRC75B SSH3 SATB1 FUS HNRNPA1 KLHL13 ZNF687 CCDC40 ATP6V0A2 ZSCAN32 RNFT2 SLC6A2 CPSF6 PRKCQ PHF14 BEGAIN TTC27 TPSG1 EDC4 OR10J1 FLT4 NTN1 B3GNT4 MTFR1 ITGB3 MUS81 TRIM29 GNG5 CTNND2 A4GALT TNFRSF11B TAF1L FCHSD1 GDF3 HMGCL FAM217A CLCA2 HSPB1 KLRD1 PTGES SCN2A PHKG2 PCDH11X LILRA1 RSPO1 ERBB2 TAF10 RALY ZNF277 SLC17A9 UQCRB GPRIN2 MOB1B UTRN ABCB8 DENND2D ALAS2 ZNF32 USP22 BEST1 SLC35G2 DHRS12 CHRD NOX3 GPRC5B MAP3K9 GTSF1L WDR59 MDGA1 ATP6V1B1 RNF43 CBLN1 BAIAP2L2 RPAP3 CECR2 OTUD7B TXNDC2 GABPB1 PI15 RAB6A PAX9 RRAS EIF2A FAM76B DTD2 EBF4 PFN1 PRUNE1 SELENON GPR143 RBP3 GOT1 SEMG2 PAX4 SYT11 HDAC8 PTAFR MAS1L ARAP1 STYX KIAA1614 PLA2G1B WBP11 HTR6 CLTA AVPR2 AMMECR1L LRCH2 IL21 SLC6A13 TTF1 ODF2 CIMAP1A TEKT2 ANO9 CDKL3 DLG3 IRF2BP1 DCLRE1A NRBP1 CYP2A6 NSUN5 GNL3 DIO3 CLCN7 CIAO1 COX6A2 RCVRN TSHB UCP2 PGRMC2 P2RX5 OR3A2 TMEM267 EPB41L4B

Column: 41419_2023_5788_MOESM3_ESM.txt--Unnamed_436
Caption: on five independent GBM expression datasets for all the human TFs [33] (Supplementary Table **S2**)  Supplementary Table S2
Genes (254): MED27 EPOR PLA2G2D PTP4A2 ELANE P2RX6 GOT2 POLL CCDC124 ZFAND3 ACTL8 MSL1 CTSZ RCOR3 THOC2 SLC17A4 ATP8A2 APOM KIAA1586 PLEKHO2 RIBC2 HOXD3 SKIC2 MIP HCN2 NELL2 GART KSR2 CARD14 CYP2R1 TSNARE1 BCL2L14 AKIRIN2 ZMIZ2 MS4A8 FUT7 CDC14A NR0B1 TERT HSF4 NUP107 RAB11B LCN12 SLC6A2 GINS1 ZNF583 KLHL9 NARS2 WIZ ANKFY1 SLC44A4 SOS2 NEIL1 TSPAN32 NUDT7 SH3GL3 FAM234B TXNRD3 B4GALT1 CCL21 PIK3R2 CALU VCL EPS8L1 DOP1B EGR4 ITGB1BP2 PLEKHA4 GFRA4 PSMD3 PRKG1 GJD2 CDKN2B ZNF74 TNKS DENND3 KIF16B KLC3 HDAC6 SAMD4A SHKBP1 PDE4A AFF1 FTHL17 PITPNA SLC7A4 TIMM13 PRR3 ADAD2 DEFB118 TMEM95 SIGLEC8 SPATA46 CHGA LRIT1 UBQLN2 ACOX2 F7 KLK7 MGST2 SYT15 PSPN TGM6 TARDBP LIPF UBE2D2 ZNF439 NAP1L1 PTH GUCA1B SLIT3 MECP2 C6orf58 RRAD ERN1 PRL CAMLG MLEC HBQ1 CRYGA RHBDL3 ITGBL1 GCA IGL OOSP2 CA12 AGTR1 ANKRD34C ARR3 SPAG9 GNB3 PIK3C2G TRIM48 MINK1 ADRA1D LTC4S UNC79 JADE3 EIF2AK3 NHLRC2 PDZRN3 CCAR2 KIF26B MAP3K7CL NOTCH2 PAX3 ZNF548 CCDC186 PEX5 ZFP64 PCDHGA3 ITPR2 COLGALT1 ABCC8 SFTPC ATP2B3 PTGES2 ABCE1 NAB2 TBCA DDX52 TOX3 ARHGAP1 BRME1 NPC1L1 POLR2L BMP7 KCNAB2 PRKCG OR2F1 GLTPD2 DOK3 MUC4 KIR2DL1 FOXP3 BCL2 LBX1 REG3A TMEM225 EMILIN1 GDF5 GHRHR ZIC3 ARID4A SLC16A14 MPHOSPH9 NEUROG2 TBATA PJA1 OPRPN GARIN3 SMG5 ABLIM2 MAF1 LST1 CLN3 CCR8 NPHS1 CD79A HNRNPD APOA5 RDH16 OXCT2 PTN PCP4L1 ICAM1 CTPS2 SSTR5 SERPINA7 HMOX1 TRMT2A HTR3C SPATA31H1 MRPL9 ZSWIM5 NALF1 MYH13 FRMD4B KMT2A YIF1B AQP5 C18orf21 LIM2 TRPV4 IPO9 NOL4 PLA2G4A CAPG ORMDL1 SCN2B HS2ST1 SEC16B DDX11 PBOV1 MDGA1 CIITA CDK5RAP3 CDH1 MGME1 DNAJB13 UCN3 LGI2 UBA7 FGB TAF4B MOSPD1 TRIM11 ARFGAP2 CUX2 PGGT1B KRT12 IL22 JHY SLC23A1

Column: 41419_2023_5788_MOESM3_ESM.txt--Unnamed_437
Caption: on five independent GBM expression datasets for all the human TFs [33] (Supplementary Table **S2**)  Supplementary Table S2
Genes (236): PRM1 KRT1 ERC1 CCDC7 NECTIN4 COQ3 MAPK11 BCAN CEP95 UBE2E2 PPM1D CARD19 ALG6 UTP6 OVOL2 TTC5 SYNC F13B ZNF235 QSOX1 KIR2DS3 ALDH1A2 CCDC178 PVR NUDT10 TFE3 ADAMTS8 SMU1 CTSG TELO2 ADAP1 SLC6A5 STXBP1 POU2F2 RHCG C16orf82 MPZL2 ITGB6 CYP4A11 SAXO4 MMP26 ARID5A PCBP3 THEMIS2 RMI1 ERGIC3 PRIM1 NRIP2 RECQL PNMA3 GDF9 CNGA1 ZSWIM8 PLEKHA6 UBE2NL ART5 GHRH SPACA4 IL17C RGR FAM187B SFTPB CDH23 IL22RA1 ZNF335 ABCD3 PANK1 PRR3 ITIH4 EFHD1 COL6A1 SOCS1 DOC2A RAD52 PIM2 HSH2D TBL1X CPNE7 KDM5B PTGER1 ABCD4 KLK8 MIXL1 SSX2 GEMIN6 ARL8A HBZ SLC35G2 DKKL1 AACS SGTA IGSF8 ZNF213 IL4R IFNB1 SCT GPLD1 ZNF837 MYH7B PLEKHO2 GIP ARB2A C4orf17 HNF1A PRNP RBM10 DGKE LSS OR2J3 C2CD2 FGF5 IL21 ABHD17B RGS7 RAB5B PGLYRP2 EFCAB5 ELK1 RADX DTX3 DPPA5 GNB3 GNGT1 SPAG8 ZNF248 FBXW2 ALKBH7 APOBEC1 GDF5 KLHL11 KRTAP10-11 ZNF75D TRIM25 CD151 URI1 PPP1R12B MCM9 CAPG ZNF133 AOX1 TMC2 PTHLH COL3A1 SLC22A6 MR1 CD58 YIPF2 ACTRT2 TM9SF4 WDR75 NAPB NTAQ1 CRYGC VAC14 POGK FGFBP1 VPS13B G6PD TEX12 ACSBG2 ZNF555 BBS1 IPO4 NPR1 ABCA7 PRLH PRRG2 TMEM9 KRT33B EDN2 B3GNT4 C8orf74 KCND3 IRS2 CETN3 GIT1 PYGO2 OSBPL3 CKLF RHNO1 FKBP1B QTRT2 SPNS3 PAPOLB JRK ADAM20 EDC3 SPINT3 ZNF253 MTTP FPR2 RUNX1T1 ZNF34 SYP SORBS3 LRRC20 TCN1 USHBP1 GPM6A CCND2 DIABLO ZNF471 AFF2 TUB TLN2 SPARC KRT13 SYNJ2 SLC45A2 ST8SIA3 FAM217A ZNF260 MET RNMT HTN3 MLN PTBP1 ESRP2 TIMM9 TYRP1 MAT1A IMPG1 PGS1 DBH ZYX DCTN1 MTNR1B DHX34 MCUB TRIM17 SFSWAP RPS6KA4 CLEC3A BZW1 CPLX1 CXCL9

Column: 41419_2023_5788_MOESM3_ESM.txt--Unnamed_438
Caption: on five independent GBM expression datasets for all the human TFs [33] (Supplementary Table **S2**)  Supplementary Table S2
Genes (258): FGF16 TRMT1L ZNF460 RNF38 WIPF1 KCNK7 SNAP25 CHAMP1 CAVIN3 GYPE PYCR1 HDHD3 GNPTAB FBXO24 ATP1A3 MAP2K5 KIAA0040 PIP5K1A KRT15 TRIM17 GFRA4 PLXNB1 SLC39A8 SENP7 SIGLEC6 SLC10A2 PSME3 PAPPA2 ARMC12 BPIFA1 FAM110D KHSRP CTNNBL1 VOPP1 PDCD1 YPEL3 CTNS CEACAM3 SPN B9D2 JAK3 FBXO5 IRAK1 ADH6 PRR19 SACK1A MAN1B1 DCST1 TAF5 CNTFR GRIN2C MSL2 NAA35 RBBP8NL POU2F2 MB KAT5 PODXL2 S100G KLHL22 SLC12A3 CNOT6 GNG4 ARHGAP29 MMP9 ABCB5 FAT2 PTGFRN H6PD IKBKB CEP78 SLC28A1 PPP6R2 UCHL1 OSM SFTPC C7orf33 CHRND IL24 PAPPA PKDREJ EMILIN2 UPK3B PIWIL2 TICAM1 SH2D2A SLC5A1 ANXA5 GNB1L CDCA7 TTLL11 C5orf34 NIPAL4 CXCR4 AVP PREPL GAPDHS GHSR PCDHGC3 CCNL2 EI24 NUP43 BLTP1 DBH ARHGAP22 RLN3 ANGPTL2 GIT2 DPT UBQLN3 KREMEN2 GEMIN7 ADAM12 ZNF391 FXYD6 CCL7 POMK HPCA SMARCA5 LMAN1L GP2 PTCRA GATB GIMAP6 PPAN TSPY1 ZNF320 RAD21 NDUFA6 BMP8A TPMT GYPA SRGN RAB27B SLCO5A1 UQCRC2 ANO3 GNL1 EDNRB ACSBG2 TBL2 TEAD1 NGB ASMT ADCY9 UPF3B PROX2 ELL2 GIPR NPY2R KCNC4 PIP4P1 STMN4 PRPH2 VIPR1 COL6A1 SINHCAF ABHD5 FLOT1 TAF1A AMHR2 GRIN1 HOXB5 GABPB1 CASP10 FCER2 WDR25 CUEDC2 SPDEF OR2S2 SOX4 ROR2 IL25 SHQ1 SLC23A3 KCNC2 PTK6 HSD17B4 H1-7 SLC16A7 MUC2 MSLN PCGF2 RAB3C EXOSC6 MLXIPL SMAD5 PAXBP1 TINAG MAGEE1 PUS7L TSGA13 HCN3 NEK7 CDC42EP4 NSG2 DLGAP5 SLC17A2 HHIP MTMR1 DNAJB1 CXCR5 SARDH TRH IGFLR1 CTDSP1 P2RX4 PTH1R SVBP SCUBE1 PRICKLE3 SRF HPD AQP11 SH2D6 HMGN4 LTB4R2 YY1 KIF11 CD22 ANKFY1 MIER3 PRPF3 FLI1 AMER3 HNF1B EHBP1L1 MCHR2 INA SLC22A16 LRRC43 HELLS MT1G HAUS8 ACOX2 FAM110B TFAP2B KRT33A CPSF4 KLC3 NR1I2 PNPLA2 PRTN3 SCNN1D PLEKHG3 CREBBP PEX2 FCAMR CATSPER1 ARHGEF15 CASP4 PRXL2C ZNF442 GOSR1 ZNF112 DOCK8 AGRN CACNG6

Column: 41419_2023_5788_MOESM3_ESM.txt--Unnamed_439
Caption: on five independent GBM expression datasets for all the human TFs [33] (Supplementary Table **S2**)  Supplementary Table S2
Genes (245): MMP25 CYP4A22 KIF20A TPSAB1 CEACAM1 SFT2D2 LIPF C4BPA NCAPD3 ERBB3 AAAS CALHM6 ACKR3 PKLR SPTBN4 L2HGDH SRRM2 ETS1 TSPO2 PEX7 CYP8B1 B4GALT1 SLC15A2 PAQR5 STK32C MXRA8 GIP FLT3LG KMO DNAH3 INSL3 NUDT18 IFNL2 ALOX5 DNASE1L2 VAT1L NRAP ANAPC13 POLR1C HOXC12 JAM2 CIDEA GTF2A1 TXNDC15 YBEY RPS6KL1 ROPN1 SLC14A2 BPIFA1 NR1I2 MAPK8IP2 SH3RF2 SLC25A22 METAP2 TRRAP RNASEH2C CAPZA1 LMAN1L KCNAB2 KIR2DS3 NEK4 TMEM60 CDH15 IQCF3 NR2E3 SMAD9 PABPN1 KYAT1 MC2R GCLM LY6G6C TPM1 LAS1L SPATA31H1 P2RY10 MGAT4A TRMT1L SERGEF ALDH5A1 EXOC5 TSHR ZNF507 CHRND DHPS MIA2 SLC7A7 P2RX2 PCGF1 TMPRSS13 MUC13 PLEKHO2 MAPK14 TGM1 LHPP CXorf58 MTERF3 FOSL1 SLC17A2 LPIN3 B3GNT6 NR0B2 ARID5A WBP11 TNFRSF25 PLAC8L1 VIP TMPO UNC93A GPR27 TNXB RBM19 PERM1 CSNK1G2 C5orf46 PAX8 ZNF43 HMGXB3 MAPK7 KCNJ1 NHERF4 SRPK3 MAP2K2 SMURF2 DKK4 MELK ARMC8 SNRNP70 CCL28 SPMAP1 AMPD2 EVC CCDC82 PLLP SPINK4 CD80 MAG GRN FBXL4 GPHN AFF2 DZIP3 RHOG CNOT9 SST VCX2 LPCAT4 TLCD3B PLEKHG1 B4GALT4 GPSM2 PIGQ FBXO44 CCDC116 CLN3 MTRFR CTF1 NSRP1 INPP1 ACOT6 HPRT1 ATP11A CLEC4M XRCC6 PSMB2 ZNF101 DENND2A OTUD7B TBATA KRT2 SLA2 SCNN1B ZNF146 RGCC ATP6V1G2 TOGARAM1 DSEL LIMD2 UGDH QRSL1 TERF2 DIAPH1 NASP GFI1 NECTIN2 UROS TBXA2R PDHA2 RNF150 GRPR SLC22A7 TNP2 SLC6A13 NUDC COX10 MRO NACA2 TLCD3A UCP1 CAPN10 RAF1 ABCC1 CEACAM3 VEGFA PUS3 JDP2 PDE4A SERPINA6 ZNF157 KRT32 GP2 ITPR1 CCL17 ZNF549 CRYBB2 GUCY2C ALOXE3 PRPSAP2 TMEM190 ELMO2 NEURL1 PKP1 SUSD5 PRPH2 MRPS22 BTF3L4 STAB1 PLCB1 UTP25 EIF4E LYPD5 PRRG3 PRSS16 FOXD3 CYP3A7 WDR83 MCM5 OVGP1 OVOL1 FSCN3 GJC2 IL13RA1 PNLIP COPS3 IL25 KLK2

Column: 41419_2023_5788_MOESM3_ESM.txt--Unnamed_440
Caption: on five independent GBM expression datasets for all the human TFs [33] (Supplementary Table **S2**)  Supplementary Table S2
Genes (256): OR51B5 IRGC SLC31A1 CCKBR DHRS12 FNDC8 CACNA1D MYOZ3 FGF6 MAP1LC3A METTL26 ELOB VSNL1 GART LHX9 MMP26 PPP2R5D PIGM MVP STK32C SPACA4 TCAF1 SLC22A11 INPP1 PSG1 SPHKAP VXN TTLL10 ZSWIM6 MBD3L1 APOA1 ATN1 CSMD1 UBE2I UBE2J1 KLK2 NOX1 SERBP1 ASH1L TTI2 HNF4A HPS3 FAM209B E2F4 PALLD PGR MYT1 CTPS2 DMRTA1 ZNF830 TM7SF2 NONO CREBBP PDCD6 SIGLEC7 GFI1B AMZ1 ADARB1 ALDH3A1 IL1RN CALR ZNF571 RAP2A AGR2 UNC93A ST3GAL6 DKKL1 SLC25A42 FOXI1 LTBP4 C6orf58 WARS2 FOXH1 PIK3R4 MOAP1 AGFG2 CTSZ CYP2E1 IL12B SPINT1 ATP2A3 UTP25 ZNF107 ZC3H18 TOP2B MXRA8 FAM110B GFRA2 GRIN1 MAP3K10 BICC1 NRG1 ATAD2 PAPPA2 PNLIP DDN DPP9 KRTAP5-9 BBOF1 SSX1 ARID3B VRTN KCNIP3 TG SOAT2 PFKM RNF40 MORN1 ORC1 CACNG5 TRIM3 LIME1 IFNA21 SEMA7A FRMD4A KDM4A POLR2F PRPF18 POMK KRT82 CACNB1 ADAMTS10 DOCK6 TRIAP1 ARID1A RGL4 SYT15 MPIG6B EIF4E2 SMPD3 DCAKD SCEL TMEM184A RILP CD44 HSPA6 INVS SYNDIG1L CEP170 MTCL3 SMCP POLL TRIM68 CREB5 PRAP1 ACAD10 RPF2 GABRA3 APC RNF146 CD164 MTA3 AMHR2 FCGR1A MYD88 PRTG INTS3 ARSD TH MYL4 KCNV2 KLRB1 KIAA1586 WBP1L DCD FAM110A PTPN5 ADGRB3 PLD2 FGF18 ARL1 DOC2A GSDMD IL6R FHOD3 PLA2G1B TOP1 DCK TBC1D9B ASAP1 PHOSPHO1 GDAP1L1 IP6K1 RBM4 TSLIG3B MAP3K1 COLQ LRCH4 MCM3AP MICAL3 SYNGR2 HIPK4 SLC6A20 PPP2R2B NUBP2 PPCDC OXT PCBD2 PRLH ZNF541 ZNF232 PAPPA SLC6A11 CPSF1 FUT6 TAGLN2 FERMT1 JAK3 ADM2 ART5 ALPI PRSS33 HDGFL1 ARAF DIAPH1 SLC9A2 SLC16A3 PKP1 CLBA1 CPNE7 CBARP SYN2 ID3 MINPP1 ADGRL2 GPR6 UBP1 SIPA1 NR1H4 KRT23 GABRR1 CEACAM7 TRPC4AP NR5A1 KDELR2 CDC20 GPR31 LAMA4 CENPQ CHST2 ENTPD5 VDAC3 SEZ6L RNH1 PADI3 MLLT10 GALP ELAVL1 PTGER1 ARMH3 MRGPRX4 CAMK2A TAF1 GAPDHS NFU1 MTNR1B
